Source: Rummagene, which extracts columns of genes from supplementary tables. Genes are given as human symbols even where the study used another organism, and not in the table's order.

Genes (166): ACAA1, ACADS, ACOT8, ACTN2, ACVR1C, ADAMTSL2, AHR, AK1, ANGPTL8, ANTKMT, APOA1, AR, ASB2, ATF5, ATP6V0E2, ATP7A, BACC1, BACH1, BCHE, BRAF, BRI3, C1GALT1, CABP2, CBL, CCDC18, CCDC39, CCR9, CD2AP, CDH11, CELF2, CEP85L, CLEC1A, COL1A1, CREBRF, CTTNBP2, CYP11A1, CYP1B1, CYP21A2, CYP7A1, CYP7B1, DERL3, DHRSX, DNAL4, DOHH, DSEL, ENO1, FBXL15, FCGBP, FKBP11, FOXA2, FOXO1, FRZB, FSD1L, FXN, FYB1, G6PC3, GALE, GALK1, GTF2F1, HAUS2, HCFC1R1, HOOK3, HSD3B7, HYCC2, ICAM5, IL1R1, IL7R, INPP4B, INSIG1, IRF2BP2, ITGA4, KPNA2, KRTCAP3, LENG1, LPIN1, MDM4, MEGF6, METTL26, MFGE8, MRPL38, MRPS34, MSLN, MSRB1, MYDGF, MYO9A, NAA38, NAALADL2, NBEAL1, NCOA4, NDUFA13, NEB, NFIB, NIM1K, NOL12, OBSCN, P2RY10, PALM, PAQR4, PGAP1, PIGN, PIK3R1, PLEKHA4, PPARGC1A, PPIA, PPP2R2B, PRKAR2B, PTEN, PTGFR, RASA2, RBM41, RCE1, RCN3, REL, REPS2, RHOD, RO60, RPL37, RPS27, RTL8B, RYR1, SAMD10, SAMD9, SCAI, SCAMP4, SELENOH, SETBP1, SF3B5, SH3PXD2B, SLC22A7, SLC38A2, SLC44A4, SLC49A3, SLC5A3, SLC6A5, SMDT1, SMTN, SNTB1, SSC4D, STAR, SULT2B1, TBCC, TCF4, TEN1, TFEB, THEM6, THOC6, TLR4, TMED3, TMEM161A, TMEM79, TMEM86B, TP53INP1, TST, UBTD1, UBXN2B, USP2, WTIP, XPNPEP3, ZBTB16, ZBTB25, ZKSCAN8, ZNF182, ZNF354A, ZNF416, ZNF800, ZNF81
Column: 41598_2023_48413_MOESM2_ESM.xlsx-Supplemental_Table_2-Unnamed_1
Caption: metabolomic assessment across amino acid, peptide, carbohydrate, energy, lipid, and nucleotide super-pathways (Supplemental Table **1**)  Supplementary Tables

Paper: PMC10692194
